Paper: PMC11093614 (part 1 of 3)
Gene lists read by software from the paper's tables and supplementary files (Rummagene). Names were converted to human gene symbols, whatever the organism studied; row order is not kept.

Column: jci-134-176709-s025.xlsx-Table_S4-Table_S4_266_genes_comprising_gene_signature_of_Mediator_kinase_activity_for_clinical_sample_data_analysis; jci-134-176709-s026.xlsx-Fig_9A-Unnamed_0; jci-134-176709-s026.xlsx-Fig_9B-Unnamed_0; jci-134-176709-s026.xlsx-Fig_9C-Unnamed_0
Genes (266): ABCC3, ACTA1, ACTN1, ADAMTS13, ADD3, ADGRF1, ADGRF5, ADGRG3, ADGRL3, ADRB1, AHDC1, AHNAK2, AHR, ALDH3A1, ALPL, ALS2CL, AMPD3, ANKH, ANKRD1, ANO7, ANXA1, ANXA3, AOC3, APBB3, ARHGAP27, ARHGAP29, ARHGEF10, ARID5A, ARVCF, ATP2A3, ATP8A1, B4GALNT3, BACE2, BDNF, BRSK2, BTG1, C19orf33, CACNG4, CALB1, CBARP, CCDC85A, CD44, CD59, CDH6, CDKN2B, CHD5, CITED4, CLDN1, CLDN15, CNN2, COL12A1, COL14A1, COL1A1, COL7A1, CPT1B, CRABP2, CREB5, CSGALNACT1, CUEDC1, DAPK3, DBP, DEGS2, DGKA, DHRS2, DKK1, DLGAP1, DNAJB2, DOK3, DSC2, DTX2, DUSP6, DUSP8, EBF1, ECM1, EDN1, EDN2, EDNRA, EEIG1, EEPD1, EFNB2, EHD1, EMP1, ENC1, ENTPD2, ENTPD6, EPHB3, EPPK1, ERRFI1, ETV4, ETV5, F3, FAM111A, FBXL18, FHDC1, FLCN, FLNA, FLNB, FMOD, FOSL2, FRMD4B, FSCN1, FSTL1, FSTL3, GADD45A, GALNT10, GALNT4, GDNF, GLIS2, GLYATL2, GNB3, GPR153, GPR37, GRIA4, GRIK2, GTF2IRD2B, GULP1, HAP1, HSPG2, IFFO2, IL17REL, INHBB, INPP1, ITGB6, ITGB8, KCND2, KCNN4, KRT15, KRT17, KRT19, KRT8, KRT81, LAMB2, LAMC2, LATS2, LCAT, LFNG, LIF, LPP, LURAP1L, MAP1B, MAP3K12, MAST2, MATN2, MCAM, MDGA1, MEF2C, MFAP3L, MGLL, MICAL1, MPP3, MRAP2, MRC2, MSRB3, MST1R, MUC3A, MUC5AC, MYEOV, MYH14, MYL6, MYL9, MYLK, MYO15B, MYRIP, NEXN, NFKBIZ, NPFF, NPTX1, NRP1, NTNG1, OCIAD2, OXTR, P3H2, P4HA2, PALLD, PCSK1N, PDLIM3, PDLIM5, PDLIM7, PDXK, PKDCC, PLEKHH2, PLEKHS1, PLK2, PPP1R15A, PPP1R1A, PPP1R1B, PPP2R5B, PRICKLE2, PSCA, PTGER4, PTPRD, PYGB, RABL2A, RAD52, RASD1, RBMS2, RGCC, RPS6KL1, RUNDC1, SACS, SAP30, SCGN, SDC2, SDC4, SERPINB5, SH3BP4, SH3PXD2A, SH3TC2, SHC2, SIPA1L2, SLC12A2, SLC12A4, SLC25A29, SLC44A3, SLC44A4, SLC4A11, SLC6A14, SLCO4A1, SLITRK6, SORD, SOX6, SPNS2, ST3GAL1, ST3GAL4, ST8SIA1, STK38L, STMN4, STX1A, SYDE1, SYT7, SYT8, SYTL5, TAOK3, TC2N, TGFB2, TMEM139, TMEM44, TMEM63A, TMEM74B, TNFRSF12A, TNFRSF21, TNNC1, TNS4, TP53I11, TPCN1, TPM1, TPM2, TSPAN1, TSPAN4, TTLL3, TUBA1A, TUBB2B, TUBB3, TWIST1, UBAP1L, UNC5C, VGLL3, WNT11, WNT7B, WSB2, YJEFN3, ZFP36L1, ZGLP1, ZNF337, ZNF365, ZYX

Column: jci-134-176709-s026.xlsx-Fig_2E-Unnamed_0
Genes (595): A2M, AASS, ABCG2, ABHD8, ACADL, ACSL5, ADAMTS1, ADAMTS9, ADCYAP1, ADGRF5, ADGRG1, ADGRL3, ADORA2A, ADRB2, AFAP1L1, AKR1C1, AKR1C2, AKR1C3, ALB, ALDH3B1, ALOX12B, ALOXE3, ALPL, ALX4, AMD1, AMER3, ANKRD29, ANKRD30A, ANO4, ANXA2, AOX1, APCDD1, APOD, APOL6, AQP4, AREG, ARHGAP20, ARHGAP29, ARHGAP6, ARHGEF2, ARHGEF3, ARHGEF4, ARK2C, ARSJ, ASB9, ASNS, ASS1, ATF5, ATMIN, ATOH8, ATP10D, ATP12A, ATP2A3, AVPR1A, AXIN2, B3GALT5, B4GALNT2, BANK1, BASP1, BDP1, BEST1, BEX2, BID, BMF, BMP6, BMX, BORCS5, BRINP2, BTG1, C1QL4, C1orf21, C2CD4D, CA10, CA12, CA8, CADM2, CALCA, CALCB, CAMKV, CAPN5, CAV1, CAVIN1, CBLN2, CBLN4, CCDC102A, CCDC160, CCDC177, CCDC85A, CCN3, CDCA7L, CDH10, CDH17, CDH6, CDR2L, CEACAM6, CEMIP, CERKL, CFAP263, CFTR, CGA, CHAC1, CHGB, CHPT1, CHRM1, CHRM2, CHST2, CITED4, CLDN3, CLDN4, CLDN7, CLGN, CLIC3, CLVS2, CMC2, CMKLR2, CNKSR3, CNTD1, CNTNAP2, COL10A1, COL3A1, COL5A2, COLEC12, CP, CPN1, CRABP1, CREB3L1, CRISP3, CRYAB, CRYBG1, CSPG5, CSRNP2, CT45A10, CTTNBP2, CYP4F8, DBP, DDAH2, DDIT3, DDIT4L, DDX60, DDX60L, DGKG, DHRS1, DHRS2, DHRS3, DIO2, DIRAS2, DKK2, DLX2, DMGDH, DPP4, DTX3, DTX4, DUSP6, ECEL1, EDN2, EDNRA, EFCAB10, EFNB3, EGLN3, EGR1, EHF, ELF5, ELL2, ENC1, ENTPD2, EPDR1, EPPK1, ERICH2, ERMAP, ESPN, ETS2, EVX1, F3, F5, FABP5, FAIM2, FAM110B, FAM111A, FAM111B, FFAR2, FGD5, FIBIN, FIGN, FMOD, FN1, FOXN3, FOXP2, FREM1, FREM2, FST, FTO, FZD4, GAB1, GABRA1, GABRE, GABRQ, GADD45G, GALNS, GALNT10, GALNT16, GAP43, GASK1B, GATA3, GC, GCK, GCNT1, GDNF, GLP1R, GLRX, GLYATL2, GMPR, GNG13, GNPTAB, GPR85, GPRIN2, GRIA4, GRIN3A, GRM3, GRM4, GTF2H2, GTF2IRD2B, GTPBP2, GUCY1A1, GYG2, H1-0, H2BC21, HABP2, HAPLN2, HAPLN3, HDAC9, HECW2, HERC5, HERC6, HERPUD1, HES2, HES7, HEY1, HGD, HKDC1, HLA-DQB2, HLX, HMGCS1, HMGCS2, HOPX, HOXA13, HOXA7, HPD, HPSE, HR, HSD11B2, HSP90B1, HSPA5, HSPB6, HTR7, IER3, IER5L, IFIH1, IGFBP1, IGFBP3, IL17REL, IL1R1, IL1R2, IL6R, INHBA, INMT, INSIG1, IP6K3, IQGAP2, IRF1, IRS2, ITGA4, ITGB5, ITGB8, ITPRID2, JDP2, JUN, KBTBD11, KCNC4, KCNK12, KCNK17, KCNK3, KCNK5, KCNMB4, KCNQ4, KDM5B, KIAA0513, KIF20A, KIF21B, KLK1, KLK15, KLK2, KLK3, KLK4, KLRG2, KRT19, KRT80, LAMA3, LAMP3, LANCL3, LARP6, LFNG, LGR5, LHFPL6, LHX9, LMO3, LMOD1, LOC128125814, LPL, LPXN, LRFN5, LRP1, LRRC10B, LRRC75B, LUM, LUZP2, LXN, MAF, MAFB, MAP1A, MAP1B, MAPK4, MBOAT2, MCIDAS, MDGA1, MFSD2A, MFSD6, MGAT4C, MGP, MICAL2, MLLT3, MME, MPP3, MR1, MRAP2, MRFAP1L2, MUC13, MUCL1, MYBPC1, MYC, MYEOV, MYLK, MYOF, MYRIP, NAALADL2, NAV1, NCAM2, NCMAP, NDRG1, NEBL, NET1, NETO1, NEURL1, NFKBIZ, NHS, NIBAN1, NKX1-2, NKX3-1, NPHS1, NPR1, NPY2R, NR4A1, NR4A2, NRXN1, NTNG1, NUAK1, NUDT14, NUPR1, ORAI3, OSR1, PADI2, PANX2, PAPSS2, PAQR5, PARP11, PARP14, PCDH17, PCDH19, PCDH7, PCDH9, PCDHB13, PCDHB14, PCDHB2, PCDHB8, PCK2, PCP4, PDE3A, PDE4B, PDE4D, PDGFC, PDIA4, PDK4, PDZD7, PER3, PHEX, PHLDA1, PIGR, PIK3IP1, PITPNM3, PJA1, PKIB, PKP1, PLA2G4A, PLA2G7, PLAAT3, PLCXD3, PLEKHD1, PLEKHG2, PLEKHH2, PLK2, POF1B, POPDC1, POTEI, PPARGC1A, PPM1J, PPP1R15A, PPP1R1A, PPP1R1B, PPP3CA, PROC, PRR16, PRSS23, PRUNE2, PSTPIP2, PTCH1, PTCHD1, PTGFR, PTGS2, PTHLH, PTPDC1, PTPN14, PTPN21, PTPRB, PTPRR, QRICH2, RAB3IL1, RASD1, RBP7, REG4, RELN, RFX6, RHOF, RIMKLB, RIMS3, RND1, RNF43, RORB, RPGRIP1L, RPS6KL1, RUNX3, S100A6, SAMD5, SAP30, SCARA3, SCARA5, SCG2, SCGN, SCIN, SCNN1A, SCUBE2, SDC1, SDC2, SDC4, SELENBP1, SEMA3C, SEMA3D, SEMA3E, SEMA6D, SERPINI1, SFN, SGCZ, SH2D6, SH3BGR, SH3TC2, SHC2, SHISA4, SHISA8, SIX2, SLC12A2, SLC16A3, SLC16A6, SLC17A6, SLC1A2, SLC22A3, SLC22A31, SLC25A36, SLC26A3, SLC2A11, SLC2A6, SLC45A3, SLC47A1, SLC4A10, SLC5A8, SLC6A19, SLC7A11, SLC9A2, SLITRK6, SMOC1, SMPDL3A, SNCG, SNX24, SOAT1, SOD3, SOWAHC, SOX9, SP110, SP8, SPATA33, SPOCK2, SPX, SQOR, SQSTM1, SRPX, SSTR1, ST3GAL5, ST6GALNAC5, ST7, ST8SIA4, STARD13, STARD3NL, STEAP1, STXBP6, SYT11, SYT12, SYT4, TAOK3, TARBP1, TARP, TBC1D4, TBX22, TCIM, TCN2, TEF, TENT5A, TENT5C, TEX14, TFCP2, TFPI, TGFB2, TGM2, THBS1, TIPE1, TLCD2, TLL1, TM4SF1, TMED6, TMEM140, TMEM37, TMEM45A, TMEM45B, TMEM47, TMPRSS2, TNC, TNFRSF19, TNFSF15, TNS4, TOB1, TOX3, TRHDE, TRIB1, TRIM21, TRIM3, TRIP10, TRPS1, TSC22D1, TSC22D3, TSLP, TSPAN1, TSPAN12, TTLL6, TUBA4A, TWIST1, TXNIP, UGT2B10, UGT2B15, VEGFB, VEGFC, VIPR1, VPS9D1, VSIG10L, VWA2, VWA5A, WARS1, WDR75, WNT2, WNT5A, WNT7B, XK, YPEL3, ZBTB16, ZBTB20, ZNF165, ZNF365, ZNF488, ZNF594, ZNF789

Column: jci-134-176709-s026.xlsx-Fig_2F-Unnamed_0
Genes (541): ABCC2, ABCC9, ABCG2, ABLIM3, ABTB2, ACADL, ACKR3, ADCYAP1, ADGRG1, ADM2, ADORA2A, AGR2, AJUBA, AKAP12, AKAP7, ALB, ALDH3B1, ALDOC, ALOX12B, ALOXE3, ALPL, AMACR, AMD1, AMPH, ANKRD29, ANKRD33, ANKRD6, ANXA2, ANXA6, AOX1, APBB1, APOD, APOE, ARHGAP20, ARHGAP6, ARHGEF2, ARHGEF3, ARHGEF38, ARHGEF4, ARID5B, ARSJ, ASB9, ASNS, ASS1, ATF4, ATMIN, ATOH8, ATP1A1, ATP6V1C2, B4GALNT2, BACE2, BAIAP3, BANK1, BASP1, BCL3, BDP1, BEND4, BHLHA15, BHLHE40, BMAL2, BNIP3, BPIFB1, BRINP2, BRSK1, BTG1, CA10, CA12, CA8, CACNG4, CAMK2D, CAMK4, CATSPERB, CAV1, CBLN2, CCDC102A, CCDC78, CCDC85A, CCDC88A, CCNP, CD302, CD44, CD55, CDCA7L, CDH15, CDK19, CEACAM6, CEBPG, CERKL, CFAP70, CFTR, CGA, CHAC1, CHGB, CLDN4, CLDN7, CLIC3, CMAS, CMC2, CNKSR3, CNTD1, CNTN4, COL3A1, COL5A2, COXFA4L2, CRABP1, CRISP3, CROT, CRYAB, CRYBG1, CSGALNACT1, CSRNP2, CSRP2, CTTNBP2, CYP4F8, DBP, DDAH2, DDIT3, DDIT4, DDIT4L, DEGS2, DHRS2, DHRS3, DMGDH, DNAH5, DNAJC18, DNASE1L2, DNER, DOCK8, DPP4, DRC10, DTX4, DYNLT3, EBF1, EBP, EDARADD, EDN2, EDNRA, EEPD1, EGLN3, EGR1, EHF, EIF4E3, ELF3, ELF5, ELL2, ELOVL5, ENC1, EPDR1, EPHA3, EPPK1, ETS2, ETV4, ETV5, EVX1, F3, FABP5, FAIM2, FAM110B, FAM111A, FAM111B, FAM131B, FAM43A, FERMT1, FGD5, FKBP2, FLNA, FN1, FOXP1, FRMD3, FST, FSTL1, FSTL3, FTL, FTO, FZD8, GADD45A, GADD45G, GALNT12, GALNT7, GATA3, GCNT1, GDNF, GFI1, GHRHR, GLIPR2, GLRX, GLYATL1, GNG13, GPNMB, GPR37, GPR85, GPRIN3, GPX8, GRB10, GRIN3A, GRM3, GRM4, GSDMD, GSTA3, GTF2H2, GUCY1A2, GULP1, H1-0, H2BC12, H2BC21, HACD2, HCCS, HERC5, HERC6, HERPUD1, HES7, HGD, HGF, HMGCS1, HOPX, HOXA13, HOXA7, HOXA9, HPD, HPGD, HSH2D, HSP90B1, HSPA5, HSPB6, HSPB8, HTR7, IER5L, IGFBP1, IGFBP3, IGFBP5, IGSF9, INHBA, INPP5J, INSIG1, IQCH, IQGAP2, IQSEC2, IRF7, IRS2, ITGA4, ITGA5, ITPRID2, JCHAIN, JUN, KANSL1L, KBTBD11, KCNC4, KCNJ3, KCNK12, KCNK3, KCNQ4, KCNT1, KLK1, KLK15, KLK3, KLK4, KLRG2, KRT15, KRT19, KRT8, KYAT1, LAMA3, LARP6, LEF1, LGALS1, LGALS4, LGR5, LHFPL6, LIMCH1, LOC128125814, LPL, LRP1, LRRC10B, LRRC26, LRRC56, LRRC8A, LUM, LXN, MANF, MAP1A, MAP1B, MAP2, MAP2K6, MAP3K21, MAP7, MAPK4, MAT1A, MAZ, MET, MEX3A, MFSD2A, MGLL, MGP, MICAL2, MINDY4, MISP, MLLT3, MMP16, MRFAP1L2, MSL3, MUC13, MX1, MYEOV, MYH15, MYL9, MYLK, MYO1A, MYO1E, MYOF, MYRIP, NAALADL2, NAP1L3, NCAM2, NDRG1, NEGR1, NEK5, NEU1, NEURL1, NFATC4, NIBAN1, NKX2-8, NKX3-1, NOXO1, NPAS2, NPHP1, NPHS1, NR4A1, NR5A2, NRN1, NTRK1, NUDT14, NUPR1, OBSL1, ODAM, OTOP3, OTULINL, PAPPA, PAPSS2, PAQR5, PARVA, PAX6, PCDH19, PCDHB11, PCDHB13, PCDHB14, PCDHB15, PCK2, PCP4, PDE1A, PDE1B, PDE4B, PDIA4, PDK4, PDZD7, PEAK1, PER3, PEX5L, PGC, PHGR1, PIK3IP1, PIK3R5, PKIB, PLA2G4A, PLA2G4F, PLA2G7, PLAAT3, PLCD1, PLCD4, PLCH1, PLCL1, PLEKHB1, PLEKHD1, PLEKHG2, PM20D2, PNMA2, PNPLA7, POF1B, POU2AF1, PPFIA4, PPM1J, PPP1R1B, PPP3CA, PRAG1, PRDM6, PREX2, PRICKLE2, PRKCH, PROC, PRR36, PRSS23, PRUNE2, PSD3, PTGER4, PTGFR, PTGS2, PTHLH, PTPN21, RAB26, RAB27B, RASD1, RBM47, REEP1, REG4, RELN, RET, RGS2, RHBDL1, RHOBTB3, RIMS3, RNF185, RNF43, RPGRIP1L, RSPH1, S100A11, SAMD4A, SAP30, SARS1, SCGN, SCIN, SDC1, SDC4, SECTM1, SEMA3C, SEMA3E, SEMA3F, SEMA6B, SESN3, SETD1B, SFN, SFRP4, SGCZ, SH2D5, SH3BP4, SHISA4, SLC12A2, SLC1A1, SLC1A5, SLC22A31, SLC25A21, SLC2A4, SLC40A1, SLC44A3, SLC45A3, SLC47A1, SLC66A3, SLC6A9, SLC7A11, SLC8A2, SLC9A2, SMOC1, SMPDL3A, SNCG, SOX4, SPATA33, SPEG, SPNS2, SPOCK2, SPOUT1, SPX, SSTR1, ST6GALNAC5, ST7, ST8SIA1, ST8SIA6, STARD3NL, STON1, STXBP5L, STXBP6, SUSD2, SYT12, SYTL2, SYTL5, TACSTD2, TAFA3, TAOK3, TARP, TBC1D1, TCIM, TENM2, TENT5A, TENT5C, TEX19, TFCP2, TFPI, THBS1, THRB, TIFA, TIRAP, TLCD3B, TM4SF1, TMBIM1, TMCC3, TMEM131L, TMEM45B, TMPRSS2, TMT1B, TNC, TNFSF15, TNS4, TOX3, TP53INP2, TPM1, TPM4, TRHDE, TSC22D3, TSPAN12, TTC7B, TTLL6, TUBA4A, TUBB2B, TUSC3, TXNIP, UGT2B10, UGT2B11, UGT2B15, ULBP1, UNC5C, VASN, VEGFB, VEGFC, VGF, VIL1, VWA2, WDR17, WDR75, WNT2, WNT7B, YPEL3, ZBTB12, ZBTB16, ZBTB22, ZBTB7C, ZBTB8B, ZFP36L1, ZNF165, ZNF365, ZNF385B, ZNF488, ZNF555, ZNF697, ZNF789

Column: jci-134-176709-s026.xlsx-Fig_2G-Unnamed_0
Genes (507): A2M, ABCC2, ABCG2, ABLIM3, ABTB2, ACADL, ACKR3, ACSL5, ADGRF5, ADGRG1, ADORA2A, ADRB2, AFAP1L1, AGR2, AKAP12, AKR1C1, AKR1C2, AKR1C3, ALB, ALDH3B1, ALOX12B, ALOXE3, ALPL, AMACR, AMD1, AMER3, AMPH, ANKRD29, ANKRD33, ANKRD6, ANXA2, ANXA6, AOX1, APOD, ARHGAP20, ARHGAP6, ARHGEF2, ARHGEF3, ARHGEF4, ARID5B, ARSJ, ASB9, ASNS, ATMIN, ATP1A1, BACE2, BANK1, BASP1, BCL3, BDP1, BEND4, BEST1, BMAL2, BRINP2, BTG1, CA10, CA12, CADM2, CALCB, CAMK2D, CAMK4, CAMKV, CAV1, CAVIN1, CBLN2, CBLN4, CCDC78, CCDC85A, CCDC88A, CCNP, CD302, CD44, CDCA7L, CDH10, CDH15, CDH17, CDH6, CDK19, CDR2L, CEACAM6, CERKL, CFAP263, CFTR, CGA, CHAC1, CHGB, CHPT1, CITED4, CLDN4, CLIC3, CMAS, CMC2, CNKSR3, CNTD1, CNTNAP2, COL10A1, COL5A2, CP, CPN1, CRABP1, CREB3L1, CRISP3, CRYAB, CRYBG1, CSGALNACT1, CSRNP2, CSRP2, CTTNBP2, CYP4F8, DDAH2, DDIT3, DDIT4L, DGKG, DHRS2, DHRS3, DMGDH, DNASE1L2, DOCK8, DPP4, DRC10, DTX4, DUSP6, EBF1, EDARADD, EDN2, EDNRA, EEPD1, EGR1, EHF, ELF3, ELF5, ELL2, ELOVL5, EPDR1, EPPK1, ETS2, ETV4, ETV5, EVX1, F3, F5, FAIM2, FAM110B, FAM111A, FAM111B, FAM43A, FLNA, FN1, FRMD3, FTL, FTO, FZD8, GABRA1, GABRQ, GADD45A, GADD45G, GALNT10, GALNT12, GALNT7, GATA3, GC, GCNT1, GDNF, GHRHR, GLP1R, GLRX, GLYATL1, GLYATL2, GNG13, GPNMB, GPR85, GPRIN3, GPX8, GRIN3A, GRM3, GRM4, GSDMD, GTF2H2, GULP1, H1-0, H2BC12, H2BC21, HABP2, HACD2, HCCS, HERC5, HERC6, HERPUD1, HES7, HGD, HGF, HMGCS1, HOPX, HOXA13, HOXA7, HOXA9, HPGD, HSP90B1, HSPA5, HSPB6, HTR7, IER5L, IFIH1, IGFBP1, IGFBP3, IGFBP5, IGSF9, IL17REL, INHBA, INPP5J, INSIG1, IQCH, IQGAP2, IQSEC2, IRS2, ITGA4, ITPRID2, JCHAIN, JUN, KBTBD11, KCNC4, KCNK12, KCNK17, KCNK3, KCNQ4, KCNT1, KIF21B, KLK15, KLK2, KLK3, KLK4, KLRG2, KRT15, KRT19, KRT8, KYAT1, LAMA3, LAMP3, LANCL3, LARP6, LEF1, LGALS1, LGR5, LHFPL6, LOC128125814, LPXN, LRP1, LRRC10B, LRRC26, LRRC56, LRRC8A, LUM, LUZP2, LXN, MANF, MAP1A, MAP1B, MAP2K6, MAP3K21, MAP7, MAPK4, MBOAT2, MET, MEX3A, MFSD2A, MFSD6, MGAT4C, MGLL, MGP, MICAL2, MINDY4, MISP, MLLT3, MME, MMP16, MPP3, MRFAP1L2, MSL3, MUC13, MYBPC1, MYEOV, MYH15, MYL9, MYLK, MYO1A, MYO1E, MYOF, MYRIP, NAALADL2, NCMAP, NEK5, NET1, NEU1, NEURL1, NFATC4, NFKBIZ, NIBAN1, NKX3-1, NOXO1, NPAS2, NPR1, NR4A1, NR5A2, NRXN1, NTNG1, NTRK1, NUDT14, NUPR1, ODAM, ORAI3, OTOP3, OTULINL, PAPPA, PAPSS2, PAX6, PCDH17, PCDH7, PCDHB11, PCDHB14, PCDHB2, PCP4, PDE1B, PDE4B, PDE4D, PDIA4, PDK4, PDZD7, PER3, PGC, PHEX, PHGR1, PIGR, PIK3IP1, PIK3R5, PITPNM3, PKIB, PLAAT3, PLCD1, PLCD4, PLCL1, PLCXD3, PLEKHD1, PLEKHG2, PLK2, PNMA2, PNPLA7, POF1B, POTEI, POU2AF1, PPM1J, PPP1R1B, PPP3CA, PRDM6, PREX2, PRICKLE2, PRKCH, PROC, PRR16, PRR36, PRUNE2, PSD3, PSTPIP2, PTCH1, PTGER4, PTGFR, PTGS2, PTHLH, PTPN21, RAB3IL1, RASD1, RBP7, REEP1, REG4, RELN, RET, RFX6, RGS2, RHBDL1, RHOBTB3, RIMS3, RNF185, RNF43, RORB, RPGRIP1L, RPS6KL1, S100A11, SAMD4A, SAMD5, SAP30, SCARA5, SCGN, SCIN, SCUBE2, SDC1, SDC4, SECTM1, SEMA3C, SEMA3D, SEMA3E, SEMA3F, SEMA6B, SEMA6D, SESN3, SETD1B, SFN, SFRP4, SGCZ, SH3BP4, SIX2, SLC12A2, SLC16A6, SLC1A2, SLC22A3, SLC22A31, SLC26A3, SLC2A11, SLC2A4, SLC40A1, SLC45A3, SLC4A10, SLC5A8, SLC7A11, SLC9A2, SLITRK6, SMOC1, SMPDL3A, SNCG, SOD3, SOX4, SOX9, SPATA33, SPOCK2, SPOUT1, SPX, SSTR1, ST6GALNAC5, ST7, ST8SIA1, ST8SIA4, ST8SIA6, STARD3NL, STON1, STXBP6, SYT11, SYT12, SYT4, SYTL2, SYTL5, TACSTD2, TAOK3, TARP, TCIM, TCN2, TENM2, TENT5A, TENT5C, TFCP2, TFPI, TGM2, THBS1, TIFA, TIRAP, TM4SF1, TMBIM1, TMCC3, TMED6, TMEM131L, TMEM45A, TMEM45B, TMPRSS2, TNC, TNFSF15, TNS4, TOX3, TP53INP2, TPM1, TPM4, TRHDE, TRIB1, TRPS1, TSC22D3, TSPAN12, TTC7B, TTLL6, TUBA4A, TUSC3, TXNIP, UGT2B10, UGT2B11, UGT2B15, UNC5C, VASN, VEGFB, VEGFC, VGF, VIL1, VWA2, WNT2, WNT7B, YPEL3, ZBTB12, ZBTB20, ZNF165, ZNF385B, ZNF488, ZNF697, ZNF789

Column: jci-134-176709-s026.xlsx-Fig_2H-Unnamed_0
Genes (466): A2ML1, ABAT, ABCA12, ABCC2, ABCC9, ABHD2, ACADSB, ACKR3, ADGRG1, ADGRG6, ADIRF, ADM2, ADRA1A, AGR2, AJUBA, ALDH1L2, ALDOC, ALOX12B, ALPK3, ALPL, AMACR, AMBP, AMD1, ANGPTL4, ANKRD22, ANKRD33, ANXA3, APLN, APOC1, APOD, APOE, APOL6, AQP1, ARHGAP20, ARHGAP6, ARHGEF2, ARHGEF25, ARHGEF3, ARID3A, ARL4A, ARSJ, ASNS, ASPH, ASS1, ATF3, ATOH8, ATP1A3, ATP2A3, ATP8B2, AZGP1, BAHCC1, BANK1, BASP1, BCAT1, BCL3, BEND4, BEND6, BEST1, BGN, BHLHA15, BNIP3, BTG1, C2CD2, C3orf70, CACNG4, CAMK2B, CAMK2D, CAMK4, CBLN2, CCDC85A, CD302, CD44, CD47, CD55, CDC42EP1, CDH18, CDKN1A, CDKN2B, CEBPB, CEBPG, CEMIP, CERKL, CERS4, CFAP70, CHAC1, CHGB, CHN2, CLDN4, CLEC7A, CLIC4, CLU, CMAS, CNKSR3, CNTNAP3B, COL5A2, CR2, CRABP1, CRIP2, CROT, CRYBG1, CSF1R, CSGALNACT1, CSRP1, CXXC5, CYGB, CYP2C8, CYP4F3, CYP4F8, DDIT3, DDIT4, DDIT4L, DGKA, DGKG, DHRS2, DKK1, DLX3, DMD, DMGDH, DSEL, DUSP6, EBF1, EDN2, EDNRA, EEPD1, EGF, EGFL7, EGLN3, EGR1, EGR3, EHF, EIF4EBP1, ELF5, ELL2, ENC1, EPDR1, EPPK1, ETV4, ETV5, EVL, FABP7, FAM110B, FAM111A, FBLL1, FBN1, FBN2, FGD5, FGFBP3, FGFR1, FGFR4, FLNA, FLRT3, FRMD3, FUT1, FYN, GALNT18, GATA2, GATA3, GBP1, GCNT1, GDNF, GFPT1, GHRHR, GLDC, GLRX, GLYATL1, GPC5, GPC6, GPCPD1, GPNMB, GPR35, GPRIN2, GPRIN3, GPT2, GPX8, GRB10, GREB1, GRIK3, GRIN3A, GSTA3, GTF2H2, GTPBP2, GULP1, H1-0, H2BC21, HACD2, HBE1, HES1, HES6, HES7, HGD, HIF1A, HK2, HMGCS1, HOXA13, HOXA7, HOXA9, HOXB4, HOXC13, HOXC4, HPGD, HPSE, HRK, HSPB8, ID1, ID2, ID4, IER5L, IFI44L, IFRD1, IGF1, IGFBP1, IGFBP3, IGFBP5, IKZF3, IL17REL, IL6R, INSIG1, IRS1, ITGA5, ITGA7, ITPRID2, JDP2, JUN, KBTBD11, KCNB1, KCNC4, KCNH6, KCNK2, KCNK3, KCNQ2, KIF21B, KLHDC8A, KLK1, KLK3, KLK4, KRT15, KRT19, KRT80, LARP6, LIFR, LIMCH1, LIPH, LOC128125814, LPAR5, LRP1B, LRP2, LRRC10B, LRRC26, LRRC3, LY75-CD302, MAP1B, MARCKSL1, MARK1, MARS2, MECOM, MFGE8, MFSD2A, MGLL, MGP, MISP, MKX, MME, MMP16, MSL3, MTHFD2, MUC13, MYCL, MYH15, MYL9, MYLK, MYO1A, MYOF, MYRIP, NAALADL2, NDRG1, NEDD4, NEFH, NEIL1, NFATC4, NFIX, NHERF1, NHERF2, NIBAN1, NPHS1, NPL, NPTX2, NR2F1, NRGN, NTN4, NUDT14, NXPH2, ODAM, OLFM2, OLFM3, OSBPL1A, OSBPL6, OTULINL, OVGP1, PALM, PALM3, PBLD, PCDH19, PCDHB6, PCDHB8, PCK2, PCP4, PDE1A, PDE1B, PDE4B, PDE5A, PDK4, PDZD7, PEAK1, PEX5L, PHGDH, PKDCC, PKIB, PKP1, PLA2G7, PLCD4, PLCE1, PLCL1, PLD6, PLEKHD1, PLIN2, POU2AF1, PPM1M, PPP1R1A, PPP1R1B, PPP3CA, PREX2, PRICKLE2, PRKCH, PROC, PRR15, PRRT2, PRSS23, PRUNE2, PSAT1, PSCA, PSD3, PSPH, PTGFR, PTHLH, PTPN21, PTPRB, PTPRZ1, RAB27B, RAB39B, RANBP3L, RARA, RASSF8, RBPMS, REG4, RELN, RET, RFLNB, RFX6, RHEBL1, RHOC, RIMS3, RNF43, RPS6KA2, RPS6KA3, RPS6KL1, S100A10, S100A11, S100P, SAP30, SARS1, SCGN, SCPEP1, SDC1, SDC4, SDK1, SECTM1, SEMA3C, SEMA3E, SEMA6A, SESN2, SESN3, SFN, SGCZ, SGSM1, SH2D2A, SH3KBP1, SH3TC2, SLC12A2, SLC15A2, SLC16A2, SLC16A9, SLC1A3, SLC1A4, SLC1A5, SLC3A2, SLC40A1, SLC45A3, SLC4A10, SLC60A1, SLC6A12, SLC6A9, SLC7A11, SLC7A5, SLC9A2, SLCO2A1, SLIT1, SMPDL3A, SMPDL3B, SNAP91, SNAPC1, SNCG, SNTB1, SPOCK1, SRPX, ST6GALNAC5, ST7, ST8SIA1, STC2, STON1, STRIP2, STXBP5L, STXBP6, SYT12, SYTL2, SYTL5, TARP, TCIM, TENM2, TENT5A, TFPI, THRB, TM4SF1, TMEM131L, TMEM45B, TMEM52, TMPRSS2, TNC, TNS3, TNS4, TOX, TP53I11, TRAM2, TRIB3, TRIM38, TSPAN1, TSPAN5, TSPAN8, TUSC3, TXNIP, UBE2E3, ULBP1, VASN, VCX3A, VEGFC, VIL1, VIM, VPS37D, VWA2, WNT2, WNT7B, XPOT, YJEFN3, YPEL1, ZNF25, ZNF385B, ZNF814

Column: jci-134-176709-s026.xlsx-Fig_5D_1-Unnamed_0; jci-134-176709-s026.xlsx-Fig_5D_2-Unnamed_0; jci-134-176709-s026.xlsx-Fig_5D_3-Unnamed_0; jci-134-176709-s026.xlsx-Fig_S3A_1-Unnamed_0; jci-134-176709-s026.xlsx-Fig_S3A_2-Unnamed_0; and 1 more
Genes (278): ABCC3, ACTA1, ACTN1, ADAMTS13, ADD3, ADGRF1, ADGRF5, ADGRG3, ADGRL3, ADRB1, AHDC1, AHNAK2, AHR, ALDH3A1, ALPL, ALS2CL, AMPD3, ANKH, ANKRD1, ANO7, ANXA1, ANXA3, AOC3, AOPEP, APBB3, ARHGAP27, ARHGAP29, ARHGEF10, ARID5A, ARVCF, ATP2A3, ATP8A1, B4GALNT3, BACE2, BDNF, BRSK2, BTG1, C19orf33, CACNG4, CALB1, CAVIN1, CBARP, CCDC85A, CCN1, CCN2, CCN3, CD44, CD59, CDH6, CDKN2B, CENATAC, CHD5, CITED4, CLDN1, CLDN15, CNN2, COL12A1, COL14A1, COL1A1, COL7A1, CPT1B, CRABP2, CREB5, CSGALNACT1, CUEDC1, DAPK3, DBP, DEGS2, DGKA, DHRS2, DKK1, DLGAP1, DNAJB2, DOK3, DSC2, DTX2, DUSP6, DUSP8, EBF1, ECM1, EDN1, EDN2, EDNRA, EEIG1, EEPD1, EFNB2, EHD1, EMP1, ENC1, ENTPD2, ENTPD6, EPHB3, EPPK1, ERRFI1, ETV4, ETV5, F3, FAM111A, FBXL18, FHDC1, FLCN, FLNA, FLNB, FMOD, FOSL2, FRMD4B, FSCN1, FSTL1, FSTL3, GADD45A, GALNT10, GALNT4, GDNF, GLIS2, GLYATL2, GNB3, GPR153, GPR37, GRIA4, GRIK2, GTF2IRD2B, GULP1, H1-0, HAP1, HSPG2, IFFO2, IL17REL, INAVA, INHBB, INPP1, IQCN, ITGB6, ITGB8, KCND2, KCNN4, KRT15, KRT17, KRT19, KRT8, KRT81, LAMB2, LAMC2, LATS2, LCAT, LFNG, LIF, LPP, LURAP1L, MAP1B, MAP3K12, MAST2, MATN2, MCAM, MDGA1, MEF2C, MFAP3L, MGLL, MICAL1, MPP3, MRAP2, MRC2, MSRB3, MST1R, MUC19, MUC3A, MUC5AC, MYEOV, MYH14, MYL6, MYL9, MYLK, MYO15B, MYRIP, NEXN, NFKBIZ, NPFF, NPTX1, NRP1, NTNG1, OCIAD2, OXTR, P3H2, P4HA2, PALLD, PCSK1N, PDLIM3, PDLIM5, PDLIM7, PDXK, PKDCC, PLEKHH2, PLEKHS1, PLK2, PPP1R15A, PPP1R1A, PPP1R1B, PPP2R5B, PRICKLE2, PSCA, PTGER4, PTPRD, PYGB, RABL2A, RAD52, RASD1, RBMS2, RGCC, RPS6KL1, RUNDC1, SACS, SAP30, SCGN, SDC2, SDC4, SERPINB5, SH3BP4, SH3PXD2A, SH3TC2, SHC2, SIPA1L2, SLC12A2, SLC12A4, SLC25A29, SLC44A3, SLC44A4, SLC4A11, SLC6A14, SLCO4A1, SLITRK6, SORD, SOX6, SPNS2, ST3GAL1, ST3GAL4, ST8SIA1, STK38L, STMN4, STX1A, SYDE1, SYT7, SYT8, SYTL5, TAOK3, TC2N, TCIM, TGFB2, TMEM131L, TMEM139, TMEM44, TMEM63A, TMEM74B, TNFRSF12A, TNFRSF21, TNNC1, TNS4, TP53I11, TPCN1, TPM1, TPM2, TSPAN1, TSPAN4, TTLL3, TUBA1A, TUBB2B, TUBB3, TWIST1, UBAP1L, UNC5C, VGLL3, WNT11, WNT7B, WSB2, YJEFN3, ZFP36L1, ZGLP1, ZNF337, ZNF365, ZYX
